Paper: PMC8015752
Gene lists read by software from the paper's tables and supplementary files (Rummagene). Names were converted to human gene symbols, whatever the organism studied; row order is not kept.

Column: 41423_2020_Article_626.nxml--Gene
Caption: context of IEI as disease causing, have been identified among patients with clear rheumatic phenotypes.**1**  Genes identified as conferring susceptibility to systemic rheumatic autoimmune diseases through genome-wide association studies (GWASs) whose variations have been reported to underlie inborn errors of immunity (IEI)(Rheumatic disease)ATMBACH2CTLA-4DEF6IL2RAIFNGR2IRF4IRF7NCF1NFKBIATNFRSF13C (BAFF-R)TYK2
Genes (11): ATM, BACH2, CTLA4, DEF6, IFNGR2, IL2RA, IRF4, IRF7, NCF1, NFKBIA, TYK2
